Gene lists read by software from the paper's tables and supplementary files (Rummagene). Names were converted to human gene symbols, whatever the organism studied; row order is not kept.

Genes (6): ABCB6, ABCB1, CCL21, SLCO1A2, SLCO2B1, ABCG2
Column: fphys-09-01502.nxml--Transporter
Caption: which membrane transporters impact brain drug disposition. Furthermore, the International Transporter Consortium et al. (20**1**)  Human BEC ABC and SLC transporters involved in drug dispositionABCB1ABCG2ABCC4ABCC5SLC21A3SLC21A9

Genes (6): SLCO2B1, ABCB1, ABCC4, SLCO1A2, ABCG2, ABCC5
Column: fphys-09-01502.nxml--Gene

Paper: PMC6232255
